Source: Rummagene, which extracts columns of genes from supplementary tables. Genes are given as human symbols even where the study used another organism, and not in the table's order.

Genes (12): AKT2, ARID1A, ASXL1, ATM, BCOR, BRAF, CHEK2, CREBBP, CTNNB1, DNMT3A, FH, KRAS
Column: PIN-74-252.nxml-Table_2-Major_pathogenic_mutations_n

Genes (16): GATA6, KDM6A, MEN1, MSH2, MSH6, MTAP, MYC, NF1, RBM10, RNF43, SMAD4, SMARCA4, STK11, TET2, TGFBR2, TP53
Column: PIN-74-252.nxml-Table_2-Unnamed_2

Paper: PMC11551823
